Paper: PMC8165381
Gene lists read by software from the paper's tables and supplementary files (Rummagene). Names were converted to human gene symbols, whatever the organism studied; row order is not kept.

Column: fphar-12-619588.nxml--Gene_symbol
Genes (33): CCNC CEACAM3 CHI3L1 CYP1A1 CYP1B1 DCHS2 EDNRA EDNRB GNAO1 HNF4A IGF2 IL2 ITGA4 ITGB6 KCTD12 KLK12 LILRB4 MS4A2 NDUFS7 OR4C16 OR4D2 OR6Y1 OR8J1 OR9G4 PSG5 SLC16A2 SLCO2B1 SYT6 TCTN3 TFAP2D TIMP1 UGT1A4 UGT1A6
